Paper: PMC10811705
Gene lists read by software from the paper's tables and supplementary files (Rummagene). Names were converted to human gene symbols, whatever the organism studied; row order is not kept.

Column: AIPM-21-8.nxml-Table_2-Genes_Associated_with_LVNC
Genes (9): DUSP23 SCN5A TTN HCN4 LMNA MYH7 DTNA RYR2 TPM1
